Gene lists read by software from the paper's tables and supplementary files (Rummagene). Names were converted to human gene symbols, whatever the organism studied; row order is not kept.

Genes (6): CASP1 CCL2 GAPDH IL6 NLRP3 TNF
Column: ijms-26-04947.nxml-Table_3-Gene

Paper: PMC12111847
